Paper: PMC12790714
Gene lists read by software from the paper's tables and supplementary files (Rummagene). Names were converted to human gene symbols, whatever the organism studied; row order is not kept.

Column: mmc2.xlsx-Table_S1-Unnamed_1
Genes (447): SLC7A5, GNAO1, ENC1, ZFHX3, ITPR3, SCN2A, ABCC8, PLXNA4, SLC7A8, CSRP1, IGFBP2, FGFR2, TENM2, JPT1, NCAM1, TMOD2, FLT1, CRMP1, PLEKHG4B, SLC22A17, SCN9A, UTRN, SLC39A14, THY1, SLC39A1, ESRP1, EGFR, SMPDL3B, SEPHS1, FBN1, MT-ND4L, KRT17, LDLRAD4, CLDN6, CLSTN2, SLC3A2, IGDCC3, ATP2A3, ETV4, SNX5, NSG1, EPCAM, NOTCH3, ENO2, SLC29A1, XPR1, LRRN1, SLC1A2, ZBTB44, PTN, LARGE2, GRIK2, CD24, DPPA4, NREP, ADAMTSL1, GFRA1, CLN6, CAPN2, SDK1, NR2F2, CELF4, DCX, ATP13A1, VCAN, PEG10, RBPMS2, MT-CO1, RGS4, CHD5, CRIM1, TIMP2, APP, MYT1L, NCLN, SLIT1, PHC1, TSPAN7, SLC44A1, CASK, COL4A1, CTSC, MYH10, SYT13, ADGRG2, CHML, PODXL, SCD, FBN2, QSER1, SLC16A1, CACNA1G, RYR1, IMPDH2, SLC20A1, PTPRZ1, PLPPR2, ENPP2, SYT11, NID1, ADGRV1, GJA1, ADGRL3, ZSCAN10, DNMT3B, SFRP1, SNAP91, PIF1, CCN2, STXBP1, IL32, SRGAP3, SLC1A5, SLC12A2, TUBA1C, AKAP1, TRIM71, L1TD1, TXNDC5, ARL4C, NELL2, SEZ6, LPCAT1, ANK2, UNC5D, CYP51A1, SHANK2, CYP2S1, NRXN1, NES, ABR, THBS2, CACNA1E, ATP1A1, PDPR, SCN1A, AFF3, TRIM28, TMPRSS2, TPM1, CTSD, TTN, CAMK2D, RFX4, ADAM9, SEPTIN3, CADPS, LRRC7, HSD17B12, YBX3, PGAM1, SINHCAF, NDUFB9, BLCAP, MFAP5, EVL, JAG1, SPRY4, COL11A1, TUBB3, CLSTN3, ANXA2, MAGED1, DHCR7, RBM47, PROM1, APBA2, ZEB2, SEMA6A, CBS, MGST1, LMO3, PDIA3, FHL1, YES1, ABCA2, ANKRD1, TERF1, TUBB2A, FOXN3, SEZ6L, CTNNA2, MAPK10, GPC4, ARHGEF9, HSPA5, CHL1, ADGRG1, SCARB2, SPOCK2, MAPRE2, PTPRN2, SOX11, SPTAN1, FGFR3, GPC3, MT-ATP6, PRSS8, USO1, MT-ND2, DKK3, TSPAN18, C1orf198, SCNN1A, COL12A1, HYOU1, SCN3A, GABRG2, MAPT, EPB41L1, SHMT2, VIM, IDS, DHCR24, ABCA3, TRPM3, NRP1, SLC7A3, PAK3, IQGAP2, STMN1, NLGN4X, IGFBP7, TMEM63A, TFRC, AASS, LRP2, MAD2L2, ADCY2, ANOS1, LAMB2, PIM2, HSPA9, VASH2, TNS1, CYFIP2, G6PC3, CDH2, CRIP2, SLC2A3, HMGCS1, HEG1, ANK3, B4GALNT1, HNRNPA2B1, PLPP2, PTPRN, CSRNP3, JADE1, TUBB4A, GANAB, DPYSL5, CTSB, DCLK2, MAP2, ZNF521, HMGA1, ST6GAL1, GRM7, OPCML, BPTF, RCC2, NLN, PLAGL1, COL5A1, KIF21B, SPINT2, SRGAP1, GNAS, NSG2, ISLR2, AFF2, CRABP1, COTL1, CDH11, DSG2, PDE4D, TUBA1A, PRDX4, THBS1, ELAVL4, KIF5A, WWC2, BCL2L11, DPYSL3, PLXND1, GRIN2B, ACSL6, DNER, TANC2, SST, LAPTM4B, PCDH1, STMN2, ST8SIA2, NR2F1, GPM6A, AXL, ROR1, HSPD1, ATP2B2, BCAT1, IFITM1, CCND2, DENND1A, PMEL, SLC38A1, RDH11, CNTN1, CORO1C, CCN1, PRTG, SLC38A5, THRA, RAI14, EEF1A2, GSN, MYH9, CDH1, PDIA6, SLC9A6, SYT7, SPINT1, POU5F1, SLC38A2, GDI1, PPT1, ITM2C, ZMYND8, LIN28A, TUBB2B, CACNA1C, AHCY, FLNB, PHACTR2, LEF1, ADAMTS10, FZD7, ALPL, CLIP1, LPIN1, COL1A1, KIF3C, PRSS23, SLC5A6, ZNF827, CLDN7, MRPL32, TLN1, CTNND2, COL18A1, SLC12A5, ASTN1, HSPG2, GRM5, PPFIA2, PALLD, NDRG4, EIF3E, ZNF185, EPHA1, ABLIM3, CELF3, L1CAM, CPE, APOE, ATP6V0E2, PI15, PCSK9, KPNA2, MYOF, SORBS2, ATP1A3, LOXL2, INA, NFASC, MFGE8, BMP7, DMKN, FRY, MLEC, A2M, NTRK2, ZFHX4, ETV1, SLC8A1, ZFP42, NRXN2, SYBU, FXYD6, DCLK1, PMP22, SLC6A6, FLNC, RUNX1T1, REEP1, ATP9A, IGFBP5, TAGLN, STAT3, GREB1L, ITGA11, ASXL3, ENO1, SCN3B, NEK6, XBP1, PARP6, PAX6, NFIA, KIF1B, SALL4, HSPA8, USP44, UHRF1, SLIT3, PTPRO, AP3B2, GPRC5B, FRAS1, LARP7, KLF7, PTPRD, NIN, F11R, MDN1, MFAP2, EPHB4, ITGB5, FRMD4A, CDH3, LIMCH1, AHNAK, FLNA, ACTG1, GAP43, CRB2, OLFML2B, SORL1, FLVCR1, TGFB2, TET1, MUC4, KDR, GPR176, TMSB4X, SLC6A1

Column: mmc8.xlsx-Table_S7-Unnamed_1
Genes (876): PEX26, KRT8, NOTCH3, TUFT1, TM2D2, TNFRSF9, ZBTB16, P4HA2, CCN2, ALS2, TOR1A, PLOD3, DDX21, MCAM, TMEM209, JAK1, TNFRSF10B, SLC1A5, EPHA2, LGMN, HMGCR, ANKRD33B, SLC23A2, EEF2, ZMIZ1, GNG2, AGRN, POMK, ADCY3, THBS1, GUSB, ALCAM, KLF6, CDH2, EZR, SAMHD1, TFE3, COLGALT1, SLC35F2, P3H3, FBLN2, WDR1, MYLK, HBEGF, GPC2, NEDD4, TENT4B, FANCA, CRB1, RASD1, ITGA5, TRAF3, HELLS, GORASP1, ACTC1, PGD, MED14, ACTA2, SELENOI, OTUD6B, MAPK1, SPSB4, DUSP3, HES6, ESYT2, CDV3, ENO1, CYTH2, HEATR1, DNAJB14, SPINT2, SPOCK1, NR2F1, HSPA9, LDHB, RNF19A, UACA, USO1, PEG10, TIMP2, STARD13, CNTNAP1, LAMA4, MFSD2A, FANCD2, S100A10, DPP3, PLCB3, TRAM1, TAF1D, LMF2, LY6E, DCTD, BCAR1, NOL6, MICAL3, NECTIN3, DENND3, LRRC8A, F2R, PLOD1, SGMS2, PLEC, DIPK2A, MAMDC2, DKK3, LMAN2, IARS1, SULF2, GET4, SFXN3, ELOVL1, ARHGEF18, PROM1, MMP19, PDE3A, STK10, PLXND1, MYRF, ACAT2, TAGLN2, TFPI, COL8A1, ERO1A, DDX18, CLDN4, PCNA, TAGLN, OGFRL1, RIPOR2, CENPK, ITGB5, CASP3, LAMC1, ARHGAP1, SUPT16H, DSG2, TRIP6, SMS, BRCA2, TNC, PDCD5, KIAA1191, SHC1, LMCD1, CXXC1, ASTN1, UBR4, SLC43A3, COL6A1, RPL41, CAPN2, DHCR7, HSPA8, PLK2, GANAB, NEU1, SOX11, CAP1, TGFBR3, LAMA1, PLAUR, CTPS1, EBP, DNMBP, PRAG1, PRMT8, BOD1L1, SEMA3C, GYG1, PCNX3, AEBP1, NCOR2, NOTCH2, SSH1, GUCY1A2, SHROOM3, NHLH2, NBPF26, TRIP10, PHLDA1, ZC3H7B, EGFR, HEG1, MGAT5, ACTN4, EEA1, ANXA11, MYO5C, WWC3, TOP3A, KIAA1217, PCSK6, PLEKHG3, POLR1A, CCND1, SLC2A3, RUVBL2, FLNC, DGKH, PRR5L, RPL7, PSMA2, MSN, HNRNPU, ADAMTS12, CPNE2, HIVEP2, SDCBP, KCTD1, ABL2, NSMAF, PMM1, GLB1, GJC1, NEK6, ITGB3, MT-ATP6, BCAP31, ECM1, BMAL2, KRT18, ATP2A2, PRDX3, MAP1B, PPA1, ADGRG6, THY1, ARID5B, IFITM3, LTBP1, CCT6A, TEAD4, UTP20, RBMS2, SOAT1, STIM1, NACC2, TEX2, MYBL1, TENM2, EGF, SEMA5A, TNIP1, TFPI2, CKAP4, FOXK2, PREX1, SLC2A6, SRGAP3, PGRMC2, GJA1, ATP10A, PCSK9, NRIP1, CFL1, WDFY3, NUP188, EIF2AK4, BCAT1, NCLN, XPO6, SLC20A2, FBLN1, PDIA3, MAN2A1, ADAM17, S1PR3, KIFC3, PTPRN, MATN2, RPL31, AZIN1, SERPINE1, EFNB2, LMO3, TMED1, RAB34, LSR, ACTR3, PRR13, ZNF827, NTN4, RGS5, CUL4B, SCHIP1, PICALM, PARP14, CNOT6, MICALL1, DNAAF5, CPD, TKT, GNAO1, BTG1, PSMB7, PDE1C, PDIA4, IL15RA, HSPG2, SND1, LIPA, HS3ST1, XPNPEP1, CCDC47, NFKB2, COL1A2, DPYSL3, MT-CO1, AMOTL2, SLC35F6, MAP3K6, ZC3HAV1, NID1, PRCP, NOMO3, ZBTB21, COL6A2, LRFN5, DAG1, ECE1, DNAJB1, FHL2, COL4A1, DIAPH3, FNDC3B, SYPL1, LIMS1, CADM3, FOXP4, PLXDC2, TMEM97, PCK2, SEL1L3, SERF2, APP, CDH6, NUP214, TNS1, CCNL1, SEC24D, EFEMP2, CCN1, ITGAV, SP140L, ETS1, VGLL3, LYST, PSD3, CORO1C, GPD2, SNX5, ST3GAL4, P3H2, OXTR, NPC2, RGS4, TAPBP, BSG, RRAS2, SMARCC2, CTSB, SLC5A3, EIF2AK3, NFKBIZ, PLAU, SLC39A14, TMEM158, DDB1, PLIN3, CD63, BAZ1A, DTNA, XXYLT1, PATZ1, BUD23, ISLR2, PAPPA, SYNJ2, ZYX, MCM6, G6PC3, PDZD2, SMOC1, WASF3, ANXA6, SLC16A1, SEMA3B, MYO9A, MTOR, ARHGAP29, NARS1, LDHA, CD59, TRAM2, OLFML2A, DENND2B, CDH13, TRIM2, CREB3L2, CD47, LRP4, ARMC6, TRPC4, BAG6, LMTK1, DHX9, PDP1, ESYT1, PRTG, CNN1, ARAP1, CELF3, TMEM255A, NUP205, TNFRSF12A, MGAT1, E2F7, MT-ND4L, TANC1, ACTB, F2RL1, DEGS1, ITGA3, LARP1, SEC11A, ADAMTS15, FLII, TTYH3, RNPEPL1, PLK4, PSMD2, PISD, AJUBA, NMU, CTSD, KLHDC8A, DNAJC10, ZNF423, OLFML2B, HSD17B12, LAMB2, CYFIP1, KIAA1671, CLDN6, PTPRE, LAMP3, NOMO1, RBPMS, EPPK1, FASN, SRPRA, SLC7A11, ARSJ, CRHBP, NDFIP2, EPS8, TACC2, POLR2A, MTAP, ACACA, BDNF, ARHGEF17, HSD17B7, LOXL2, POLD1, COL5A1, RALY, NRG1, NT5C2, AXL, CSF1, RBMS1, SLC4A2, SETX, RHBDF2, WEE1, ZFHX2, P4HB, CPA4, ANXA1, SEC23B, S100A6, PRKCA, SFXN5, ITIH5, ARHGDIA, PCDH17, PRKACB, SLC6A8, RPS17, RUNX2, GAPVD1, SLC19A1, BPTF, CREB3L1, CYP51A1, IQGAP1, CELSR1, CAMTA2, TWF2, TCP1, RNF14, LIMA1, ANLN, TLN1, CHPF, MDK, CMTM3, KANK1, UTRN, FNDC5, LGALS3BP, HEATR5A, WNK4, IRS1, PEAR1, ARL6IP5, DCX, TSPAN4, SDK1, FASTKD4, CD164, SDC2, LIFR, UGGT1, TTLL4, IRX5, LEPROT, PKM, PRKDC, COL12A1, TTF2, MYH9, PI15, TUBA1C, PC, TAP1, MXRA8, ATP2B4, EHMT1, SCD, CADPS, SLC71A2, NPIPB4, DLC1, PLXNB2, MTHFD1L, L1CAM, USP14, PSEN2, BARD1, HSPD1, KANK2, PTAR1, RBBP7, CX3CL1, GLIS3, FLNB, SMAD3, MEF2C, PKP2, CRISPLD1, CRIM1, ANKRD1, CRABP1, RAB11FIP1, SPRY1, SDC4, FRMD6, ADAMTS5, SSR2, CNOT1, SORBS3, C1orf198, TXNDC5, S100A11, HYOU1, IL32, AKAP12, MET, ANKRD6, PTPRJ, LAMP1, NECTIN2, TFDP2, SH2D3C, KRT19, FBN2, LGALS1, RPS23, N4BP2, CLDN1, PHLDB2, CRYBG2, ADAM15, SNRNP200, TRIO, DPAGT1, ST18, JPH2, DLL1, SMC5, IGFBP3, KLHL24, USP9X, CCT4, SPTAN1, YIPF3, PEA15, LIG1, PGK1, MAMLD1, QARS1, XRCC5, GPX8, RCOR2, NPIPB3, COPB1, ATP7B, SOX4, NES, PDLIM1, MCM3, FAT1, CDC50A, DPYSL5, RDH11, COL25A1, XBP1, LIMS2, BMP7, PRPF8, SUMF2, PHB1, FADS3, API5, PDGFRB, MYL12A, UHRF1, EMP1, MEX3A, CSRP1, MICAL2, SLC38A2, HADHA, NUP155, FOSL2, SYT7, MLH1, COL1A1, ARHGEF10, FSTL1, MYOF, PMP22, MYL12B, PIEZO1, COL5A2, ITPRIPL2, ERGIC1, CIP2A, IL6ST, LRBA, TPR, GPC4, SBK1, RCN1, SSR3, CAD, ADAMTSL4, ALPK2, DMD, SYNE1, SLC1A4, ZEB2, OSTC, CSNK2B, TGFBR2, FSCN1, COL14A1, SCARB1, KLHL5, CAMK2D, SLC7A5, CAPG, SLC29A2, PTPN2, INTS7, HSP90AA1, KMT2E, STK32B, MAP4, MFAP5, MAGT1, CIC, IQCJ-SCHIP1, ADAM19, CDC42EP3, RBM24, NUP210, ALS2CL, CDK6, CBFB, IL4R, TYK2, IL1RAP, NTRK3, MSRB3, TMEM123, MMP2, HMBS, SHMT2, COL4A2, FBN1, ARMCX2, LRPPRC, CAMK2N1, SLCO5A1, PLEKHG4B, AR, SH3D19, RNF217, CEP170B, WWC2, DGKB, PDIA6, DOCK1, CAPN1, ATP1A1, CXXC4, TIMP3, MDN1, TOX3, RHBDL3, TICRR, RNPEP, ADAMTS1, PSAP, BMP4, JADE1, PRMT1, NRK, LRATD2, MYO1C, HSPA5, ARHGAP26, APOL1, CDKN1A, GPC6, PCYOX1, TNS3, CLSTN2, MBNL1, TMED10, DHCR24, PRDX4, RGS6, ADM, SLFN13, GASK1B, TNFRSF1A, ARHGAP23, GCN1, USP53, IGFBP2, VCAM1, GPR17, PIK3R3, MARCKSL1, ASCC3, TXNDC11, RPN1, STARD4, GALNT17, IFFO2, MCM5, MTMR1, PTPN14, FGFRL1, MT2A, AKAP1, GNB4, IGDCC3, CAVIN1, HSPB1, SLC25A24, MOGS, PPIB, SF3B2, STMN2, SPARC, LRP1, CAP2, PFKP, KYAT1, COBLL1, PLAT, CCNI, IL17RD, ZNF592, TXNRD2, DAXX, SPTLC1, MRC2, SEL1L, FURIN, LLGL2, AMOT, DICER1, ARF4, CD320, DPYSL4, SLC39A1, FN1, HTT, TCIRG1, NABP1, FAU, TYMS, CNDP2, LAMB1, NLRC5, ANXA3, CD81, RTEL1, PLS3, BACE2, FNIP1, SKIDA1, ADD2, PXDN, PLCE1, SORBS2, COPG1, PJA2, CTSC, SLC12A4, MRPS2, EMC1, RECQL, COL18A1, CPLANE1, MSI1, ADCY2, UGCG, OCIAD2, C5orf15, SYNM, GOLT1B, AHNAK2, PHYHIPL, CEP120, GSS, DPY19L1, SLC12A2, CDC25B, ZNF185, CDK4, CDH11, ABAT, SLC7A1, CARD10, RUBCN, RHBDF1, LPP, HLA-C, EIF3D, IGDCC4, CORO7, RAI14, ADARB1, LATS2, ACSL3, CLIC1, APMAP, CAV2
